Gene lists read by software from the paper's tables and supplementary files (Rummagene). Names were converted to human gene symbols, whatever the organism studied; row order is not kept.

Genes (6): LIF, IL6, IL1B, IL15, IL11, IL13
Column: v1.xml-Table_2-Cytokines

Paper: PMC2975955
